Gene lists read by software from the paper's tables and supplementary files (Rummagene). Names were converted to human gene symbols, whatever the organism studied; row order is not kept.

Genes (3): PCSK7 PCSK9 PCSK5
Column: 41598_2022_Article_15883.nxml--Principal_component

Paper: PMC9378707
